Gene lists read by software from the paper's tables and supplementary files (Rummagene). Names were converted to human gene symbols, whatever the organism studied; row order is not kept.

Genes (418): AAK1, ABL1, ADAR, ADGRL3, AGFG1, AGFG2, AGRN, AHDC1, AHNAK, AHNAK2, AKAP11, AKAP8, ALDOA, ALMS1, AMBRA1, ANKHD1, ANKRD11, ANKRD17, ARFGAP1, ARHGAP17, ARHGAP21, ARHGAP4, ARID1A, ARID1B, ARID2, ARID3A, ARID3B, ARNT, ASAP1, ASXL2, ATF1, ATF2, ATF7, ATF7IP, ATXN1L, ATXN2, ATXN2L, BAZ2B, BBX, BCL9L, BCOR, BCORL1, BICRAL, BLM, BMP2K, BOD1L1, BORCS8, BPTF, BRD10, BRD8, BSN, C1orf50, CAPG, CASC3, CAST, CAT, CBL, CCDC88C, CCP110, CDK12, CDK13, CDK8, CDKN2AIP, CDV3, CEBPA, CENPV, CEP170, CEP250, CEP57, CEP85, CFL1, CHD8, CIC, CKAP5, CLIP1, CNOT1, CNOT2, CNOT4, CREB1, CREBBP, CRTC2, CSNK2A2, CUX1, DAXX, DCAF1, DCP1A, DDX17, DDX42, DENND4C, DERPC, DHX9, DIDO1, DLL1, DMAP1, DMXL2, DOCK4, DPH2, DYNC1LI1, DYRK1A, E2F8, EFCAB14, EIF4G1, EIF4G2, EIF4G3, ELF1, ELF2, ELF4, EMSY, EP300, EP400, EPB41L1, EPB41L2, EPS15, ETAA1, FAM135A, FAM193A, FIP1L1, FLI1, FNBP4, FOXK1, FOXK2, FOXP1, FOXP4, FUBP1, GABPA, GATAD2A, GATAD2B, GEMIN5, GIGYF2, GIT2, GMEB2, GSE1, GSK3A, HCFC1, HCLS1, HECTD1, HGS, HIPK1, HIPK3, HIVEP2, HIVEP3, HOXA11, HSPB1, IFFO1, INTS12, IRF2BP2, IRF2BPL, ITSN2, JMJD1C, KANSL3, KCTD18, KDM3A, KDM3B, KHSRP, KIF14, KMT2A, KMT2C, KNL1, LARP4B, LATS1, LENG8, LIMD1, LIN54, LMNA, LPP, LRIF1, MAFK, MAGED2, MAP3K1, MAP4, MAPK1IP1L, MAST2, MATR3, MAVS, MAX, MCM3AP, MED15, MEF2A, MEF2D, MGA, MICALL2, MIDEAS, MITF, MLLT10, MLLT6, MLXIP, MNDA, MRTFA, MRTFB, MTDH, MTSS1, MYO9A, NASP, NAV1, NAV3, NCOA2, NCOA3, NCOA5, NCOA6, NCOR1, NCOR2, NFRKB, NFXL1, NOL4L, NONO, NOTCH1, NOTCH2, NPAT, NR3C1, NUMA1, NUP153, NUP214, NUP35, NUP50, NUP54, NUP62, NUP98, PAPOLA, PCF11, PCM1, PDLIM2, PDLIM5, PDLIM7, PEAK1, PHACTR4, PHC3, PHF1, PHF12, PHF21A, PHF3, PHIP, PIAS3, PICALM, PLIN3, POGZ, POM121, POM121C, POU2F1, PPM1G, PPP1R12A, PPP1R12B, PPP6R2, PRCC, PRMT2IP, PROSER1, PROSER3, PRR12, PRRC1, PRRC2A, PRRC2B, PRRC2C, PTMA, PTPN12, PTPN23, PUM1, QKI, QSER1, RAD23B, RAD54L2, RAE1, RAI1, RANBP2, RBBP6, RBM12, RBM14, RBM27, RBM33, RBM4, RBPJ, RC3H2, REPS1, RFX1, RIPK1, RPLP2, RPRD2, RPTOR, RREB1, RRP1B, RSBN1L, RUNX1, SAP130, SAP30BP, SARNP, SATB2, SBNO1, SCAF8, SCAMP1, SCML2, SCP2, SCYL2, SDE2, SEC16A, SEC24A, SEC24B, SEC24C, SETD1A, SETD1B, SF3A1, SFPQ, SH3RF1, SIN3A, SIPA1L1, SKI, SKIL, SLAIN1, SLC30A6, SMG9, SNRPA, SON, SP2, SP3, SP9, SPART, SPATA2, SPEN, SPTBN1, SRCAP, SREBF2, SRGAP2, SRP14, SRRM2, STAT3, SUGP1, SUPT20H, SUPT6H, SVEP1, SYMPK, TAB1, TAB3, TAF10, TAF2, TAF4, TAF6, TAF9, TAF9B, TASOR, TASOR2, TBC1D15, TBC1D5, TBL1X, TCF12, TCF20, TET2, TET3, TLE3, TLE4, TMEM263, TMPO, TMUB1, TNK2, TNRC6A, TNRC6B, TNRC6C, TOMM6, TONSL, TOPBP1, TOX4, TP53BP2, TPD52L2, TPR, TRAK1, TRAK2, TRIM24, TRIM33, TRIP6, TROAP, TSC1, TSC22D2, TSHZ3, TTC28, TXLNA, UBAP2, UBAP2L, UBN1, UBN2, UBQLN2, UPF1, USF3, UTRN, UTY, VCPIP1, VEZF1, VIM, WAC, WDR13, WIPF1, WNK1, WNK2, XRN1, YEATS2, YES1, YIF1B, YLPM1, ZBTB20, ZBTB33, ZC3H14, ZC3H4, ZCCHC14, ZFAND2B, ZFR, ZFYVE1, ZFYVE16, ZHX1, ZHX3, ZMYM6, ZMYND8, ZNF280D, ZNF281, ZNF318, ZNF362, ZNF384, ZNF512B, ZNF532, ZNF638, ZNF644, ZNF687, ZSCAN5A, ZYX
Column: mmc2.xlsx-S1_O-GlcNAc_Peptides-Gene
Caption: Supplemental Tables S1–S4

Genes (334): AAK1, ADGRL3, AGFG1, AGRN, AHDC1, AHNAK, AHNAK2, AKAP8, ALDOA, ALMS1, AMBRA1, ANKHD1, ANKRD17, ARFGAP1, ARHGAP17, ARHGAP21, ARHGAP4, ARID1A, ARID1B, ARID2, ARID3A, ARID3B, ARNT, ASAP1, ASXL2, ATF1, ATF2, ATF7, ATF7IP, ATXN1L, ATXN2, BAZ2B, BBX, BCL9L, BCORL1, BICRAL, BLM, BMP2K, BOD1L1, BPTF, BRD10, BRD8, BSN, C1orf50, CAPG, CASC3, CAST, CAT, CBL, CCDC88C, CCP110, CDK12, CDK13, CDK8, CDKN2AIP, CEP170, CEP57, CEP85, CFL1, CHD8, CIC, CLIP1, CNOT1, CNOT4, CREB1, CREBBP, CRTC2, CSNK2A2, CUX1, DCP1A, DDX17, DENND4C, DERPC, DIDO1, DLL1, DMAP1, DOCK4, DPH2, DYNC1LI1, DYRK1A, E2F8, EFCAB14, EIF4G1, EIF4G2, ELF1, ELF2, EMSY, EP300, EP400, EPB41L2, EPS15, ETAA1, FAM135A, FAM193A, FLI1, FOXK1, FOXK2, FOXP1, GATAD2A, GATAD2B, GEMIN5, GIGYF2, GIT2, GSE1, GSK3A, HCFC1, HCLS1, HGS, HIPK1, HIPK3, HIVEP2, HIVEP3, HOXA11, HSPB1, IFFO1, IRF2BP2, IRF2BPL, ITSN2, JMJD1C, KANSL3, KCTD18, KDM3B, KHSRP, KIF14, KMT2C, LARP4B, LATS1, LENG8, LIMD1, LIN54, LMNA, LPP, LRIF1, MAGED2, MAP3K1, MAP4, MAPK1IP1L, MATR3, MAVS, MCM3AP, MED15, MEF2A, MGA, MICALL2, MIDEAS, MLLT10, MLLT6, MLXIP, MNDA, MRTFA, MRTFB, MTSS1, MYO9A, NASP, NAV1, NCOA2, NCOA6, NCOR1, NCOR2, NFRKB, NONO, NOTCH1, NOTCH2, NPAT, NR3C1, NUMA1, NUP153, NUP214, NUP35, NUP50, NUP54, NUP62, NUP98, PAPOLA, PCF11, PCM1, PDLIM2, PDLIM5, PDLIM7, PEAK1, PHACTR4, PHC3, PHF1, PHF12, PHF21A, PHF3, PHIP, PICALM, PLIN3, POGZ, POM121, POM121C, POU2F1, PPP1R12A, PPP1R12B, PPP6R2, PRMT2IP, PROSER1, PRR12, PRRC1, PRRC2A, PRRC2B, PRRC2C, PTMA, PTPN12, PTPN23, QKI, QSER1, RAD23B, RAD54L2, RANBP2, RBM12, RBM14, RBM27, RBM33, RBM4, RBPJ, RC3H2, REPS1, RFX1, RPLP2, RPRD2, RPTOR, RREB1, RRP1B, RSBN1L, RUNX1, SAP130, SAP30BP, SATB2, SBNO1, SCAF8, SCAMP1, SCML2, SCYL2, SDE2, SEC16A, SEC24A, SEC24B, SEC24C, SETD1B, SFPQ, SH3RF1, SKI, SLAIN1, SLC30A6, SMG9, SNRPA, SON, SP2, SP3, SPART, SPATA2, SPEN, SPTBN1, SRCAP, SREBF2, SRGAP2, SRRM2, STAT3, SUGP1, SUPT20H, SVEP1, SYMPK, TAB1, TAF4, TAF6, TAF9B, TASOR, TASOR2, TBC1D15, TBC1D5, TCF12, TET2, TET3, TLE3, TLE4, TMEM263, TMUB1, TNK2, TNRC6A, TNRC6C, TONSL, TOX4, TP53BP2, TRAK1, TRAK2, TRIM24, TRIM33, TRIP6, TROAP, TSC1, TSHZ3, TTC28, UBAP2, UBAP2L, UBN1, UBN2, UBQLN2, UPF1, USF3, UTRN, UTY, VCPIP1, VEZF1, VIM, WAC, WDR13, WIPF1, WNK1, WNK2, XRN1, YEATS2, YIF1B, YLPM1, ZBTB33, ZFAND2B, ZFR, ZFYVE1, ZFYVE16, ZHX1, ZHX3, ZMYM6, ZMYND8, ZNF280D, ZNF318, ZNF362, ZNF384, ZNF532, ZNF638, ZNF644, ZNF687, ZSCAN5A, ZYX
Column: mmc2.xlsx-S2_O-GlcNAc_Sites-Gene
Caption: Supplemental Tables S1–S4

Paper: PMC8724609
